Gene lists read by software from the paper's tables and supplementary files (Rummagene). Names were converted to human gene symbols, whatever the organism studied; row order is not kept.

Genes (11): ACSL4 BCL2 BCL2L1 DDIT3 GAPDH GPX4 MCL1 MKI67 NCOA4 NFE2L2 SLC7A11
Column: Table1.docx-0-Gene

Paper: PMC13630996
